Paper: PMC4397996
Gene lists read by software from the paper's tables and supplementary files (Rummagene). Names were converted to human gene symbols, whatever the organism studied; row order is not kept.

Column: bav028.pdf-2-Gene
Genes (20): RET, RYR1, APP, PRNP, ATP7B, CFTR, IRS1, MEFV, JAK2, DMD, KIT, OTC, FMR1, FBN1, MECP2, SCN5A, AVP, MC4R, ASPA, PKHD1
